Gene lists read by software from the paper's tables and supplementary files (Rummagene). Names were converted to human gene symbols, whatever the organism studied; row order is not kept.

Genes (16): NCOA1, MBD5, SMARCA2, ZCWPW1, HMGB3, SUV39H2, KMT2C, DNMT1, KDM6B, HDAC9, KDM7A, HDAC11, KDM3A, HDAC5, TRIM66, KDM4B
Column: v1.xml-Table_1-Up_on_Day_6

Genes (13): H2AX, HELLS, DPF1, CHAF1B, H2AZ1, ATAD2, NSD2, SUV39H1, EZH2, TCF19, PHF19, SP140, UHRF1
Column: v1.xml-Table_1-Unnamed_2

Paper: PMC5337945
